Gene lists read by software from the paper's tables and supplementary files (Rummagene). Names were converted to human gene symbols, whatever the organism studied; row order is not kept.

Genes (8): PKP1 AP2A2 CSE1L KPNB1 CAND1 HSPB1 TNPO1 ADAMTS1
Column: v1.xml-Table_1-Name

Genes (8): FIS1 PEX5 STUB1 OGT FKBP4 PPID STIP1 PPP5C
Column: v1.xml-Table_2-Name

Paper: PMC2856717
